Gene lists read by software from the paper's tables and supplementary files (Rummagene). Names were converted to human gene symbols, whatever the organism studied; row order is not kept.

Genes (41): ALCAM ANPEP BSG CD109 CD151 CD164 CD276 CD44 CD46 CD47 CD55 CD58 CD59 CD63 CD80 CD81 CD9 CTLA4 ERBB2 FAS ICAM1 IFNGR1 IGF1R IL6ST ITGA1 ITGA5 ITGB1 ITGB3 LAMP1 LAMP2 LRP1 MCAM MUC1 NT5E PDCD1LG2 SEMA7A SIRPB1 TFRC THY1 TNFRSF13C TNFSF8
Column: 13287_2017_755_MOESM2_ESM.docx-0-Low_variation_markers_CV_of_Log2FI_0_5
Caption: markers to BM- and CB-MSC, those showing the smallest variation between samples (CV of log**2**)  Mean and CV values of log2 FI for each of 246 investigated markers. (DOCX 22 kb)

Genes (129): ABCB1 ABCG2 B3GAT1 C5AR1 CCR3 CCR5 CCR6 CCR7 CD14 CD163 CD177 CD180 CD19 CD2 CD200 CD209 CD22 CD226 CD24 CD244 CD27 CD274 CD28 CD33 CD34 CD36 CD37 CD38 CD4 CD40 CD40LG CD48 CD5 CD53 CD6 CD69 CD7 CD70 CD72 CD74 CD83 CD84 CD86 CD93 CD99 CDH5 CEACAM8 CR1 CR2 CSF2RA CSF3R CXCR1 CXCR3 CXCR4 DPP4 ENTPD1 F11R F3 FASLG FCAR FCER2 FCGR1A FLT3 FUT4 GP9 GYPA ICAM2 ICAM3 ICOS ICOSLG IL10RA IL12RB1 IL1R2 IL2RB IL2RG IL3RA IL4R IL6R IL7R INSR ITGA6 ITGAE ITGB2 ITGB4 KDR KIR2DS1 KIR3DL1 KIT KLRB1 KLRD1 KLRK1 L1CAM LAIR1 LIFR LILRA5 LY9 MME MRC1 NCAM1 NCR1 NCR2 NCR3 NECTIN2 NGFR PDCD1 PECAM1 PLAUR PSG1 PTGDR2 PTPRC SDC1 SELE SELL SELP SELPLG SEMA4D SIGLEC7 SLAMF1 SPN THBD TLR2 TNFRSF13B TNFRSF1A TNFRSF1B TNFRSF4 TNFRSF8 TNFRSF9 TSPAN7 VCAM1
Column: 13287_2017_755_MOESM2_ESM.docx-0-High_variation_markers_CV_of_Log2FI_0_5
Caption: markers to BM- and CB-MSC, those showing the smallest variation between samples (CV of log**2**)  Mean and CV values of log2 FI for each of 246 investigated markers. (DOCX 22 kb)

Paper: PMC5771027
